Paper: PMC13761588
Gene lists read by software from the paper's tables and supplementary files (Rummagene). Names were converted to human gene symbols, whatever the organism studied; row order is not kept.

Column: v1.xml-Table_1-Horse
Genes (5): C12orf57, C2, C7, C9, SUPT20H
